Gene lists read by software from the paper's tables and supplementary files (Rummagene). Names were converted to human gene symbols, whatever the organism studied; row order is not kept.

Genes (759): ACAT1, ACER1, ACKR3, ACOT1, ACSM2A, ACTR3, ACTR6, ACY3, ADAT1, ADAT2, ADM, AFG2B, AGMAT, AGPAT1, AICDA, AK6, ALDH3B2, ALDOC, ALKAL1, ANAPC13, ANAPC15, ANKDD1A, ANKS4B, ANXA2R, ANXA8L1, AP4S1, AP5S1, APOBEC3G, APOLD1, AQP2, ARG2, ARHGDIB, ARL4A, ARL6IP5, ARV1, ASB13, ASPNAT, ATG101, ATP5F1B, ATP5IF1, ATP6V0B, ATP6V0D1, ATP6V1E1, ATP6V1F, AURKC, B4GALT1, BASP1, BCL7A, BDNF, BEX3, BHLHE23, BIK, BIN3, BMP3, BOD1L2, BOLA1, BTF3, C11orf91, C11orf96, C12orf75, C1QBP, C20orf202, C22orf39, C3AR1, C5orf47, C8orf33, C9orf57, C9orf85, CA11, CA6, CA7, CALB1, CALHM4, CAPNS1, CAPZA2, CARHSP1, CBX5, CCDC134, CCDC182, CCDC32, CCL16, CCL23, CCNQ, CCR3, CCR4, CCR5, CCR8, CD247, CD300C, CD48, CD79A, CDA, CDIPT, CDV3, CEACAM6, CELA3A, CETN1, CFAP141, CFAP298, CFC1, CFC1B, CHAC2, CHCHD5, CHDH, CHRAC1, CIAO1, CISD3, CKLF-CMTM1, CLCF1, CLDN9, CLEC11A, CLMP, CLPTM1L, CMA1, CMKLR2, CNDP1, CNR2, COMMD10, COMMD2, COMMD6, COPS3, COX4I1, COX5B, COX6B1, COX8C, CPLX2, CPSF4, CPSF4L, CPTP, CRABP2, CRADD, CRB3, CREB3, CRH, CRIP2, CRYGA, CST2, CST4, CST5, CTNNBIP1, CUEDC2, CX3CR1, CXCL1, CXCL12, CXCL16, CYB5B, CYB5R4, CYP2C9, CYP2S1, CYREN, CYSLTR2, DAND5, DCXR, DEFA4, DEFB113, DEGS2, DGCR6, DHFR, DHRS1, DIRAS1, DIRAS3, DMRT3, DNASE2B, DNPH1, DPAGT1, DPPA4, DUSP18, DUSP21, DYNLT1, EDDM3B, EEF1AKMT1, EFNA1, EFNA4, EIF4EBP1, ELK1, ELOC, ELOVL6, ELSPBP1, EOLA2, EPCAM, ERLN, ETHE1, EXOSC3, F8A1, FADD, FAM131B, FAM170A, FAM170B, FAM228A, FAM43B, FAM47E-STBD1, FAM50A, FANCD2OS, FBXO27, FCGR3A, FGD3, FGF22, FITM2, FKBP2, FKBPL, FMO2, FOXF1, FPGS, FRAT2, FRG2C, FSHB, FTH1, GABARAP, GABRG1, GADD45G, GALM, GCDH, GDF15, GHRH, GINS4, GNAT2, GNG13, GNRH1, GOLGA8O, GPHA2, GPR119, GPR32, GPR83, GRAPL, GREM2, GRPEL2, GRXCR2, GTF3C6, H1-3, H1-6, H1-8, H2AC1, H2AC7, H2AX, H2AZ2, H2BC26, H2BW1, HCST, HIGD1B, HLA-C, HLA-DPA1, HMGB1, HMGB3, HNRNPCL3, HOXB13, HOXB7, HOXB8, HPCAL4, HPRT1, HRAS, HRG, HSD17B14, HSD17B6, HSPB3, HSPE1-MOB4, HTR5A, ICAM5, ICOSLG, IER3IP1, IFI27, IFNA6, IFNL3, IFT20, IGFBP2, IGFBP4, IL10, IL19, IL25, IL36B, IL7, INAFM2, INHBB, IQCF1, IQCF3, ISG15, KCNA7, KCNJ8, KDELR2, KHDC1L, KIR3DS1, KLF2, KLHDC8A, KLHDC9, KLHL21, KLK6, KLLN, KLRC2, KLRC3, KRABD4, KRT26, KRT33A, KRTAP1-3, KRTAP1-4, KRTAP10-1, KRTAP10-2, KRTAP13-2, KRTAP13-4, KRTAP19-3, KRTAP2-2, KRTAP24-1, KRTAP5-3, KRTAP6-2, KRTCAP2, KXD1, LAT2, LCE1B, LCE3D, LCN2, LDOC1, LELP1, LGALS7B, LHFPL3, LHFPL5, LIN7C, LINGO1, LNP1, LOC102723407, LOC102723475, LOC105372204, LOC105379554, LRATD2, LRRC10, LRRC30, LRRC38, LRRC57, LSM3, LSMEM1, LY6G5C, LY96, LYLDT1, LYPD6, LZIC, M6PR, MAD2L1, MAGEA1, MAGEA8, MAP6D1, MARVELD1, MCEE, MCOLN2, MCRIP2, MEAF6, MED21, MED27, MED9, MEI4, MEPCE, MGST3, MIA, MICOS10-NBL1, MICOS13, MID1IP1, MLST8, MMP26, MOB1B, MOBP, MOCS2, MRPL14, MRPL2, MRPL32, MRPL34, MRPS14, MRTO4, MS4A1, MS4A3, MS4A7, MSMP, MT-ATP8, MT-CO3, MT-ND4L, MTFP1, MTFR1L, MTRFR, MUC8, MUSTN1, MYDGF, MYL11, MYL6B, MYMK, MYO18A, MYOD1, MYOZ3, NAA50, NANOGNB, NAP1L3, NAPA, NDUFA1, NDUFA13, NDUFAB1, NHERF1, NHLRC3, NIFK, NIPSNAP3A, NKAIN3, NKIRAS1, NPM3, NPVF, NRG4, NRGN, NRN1, NRSN1, NTAQ1, NTS, NUDT16, NUP42, NXNL2, OCIAD2, OMP, OPRK1, OR10A6, OR10H3, OR12D3, OR13A1, OR13C3, OR13D1, OR1A2, OR1I1, OR1L8, OR2A12, OR2A4, OR2AP1, OR2G6, OR2L2, OR2M7, OR2Z1, OR4A16, OR4C45, OR4K2, OR4K5, OR4Q3, OR51A2, OR51G2, OR52A1, OR56B1, OR5B21, OR5H1, OR5M10, OR5T3, OR6C68, OR6K3, OR6T1, OR6X1, OR8B12, OR8H1, OR8J3, OR8U3, ORAI3, OSM, OTOR, OTX1, OVOL2, P2RY14, PABPC1L2A, PAK1IP1, PALM2AKAP2, PAWR, PDF, PERP, PEX11B, PEX2, PFDN5, PFDN6, PGAM2, PGBDF, PHPT1, PIERCE2, PITHD1, PLAAT4, PLAC1, PLCXD1, PLD6, PLEKHF1, PLEKHF2, PLET1, PLP1, PNMA2, POLR1D, POTEM, PPDPFL, PPIB, PPIL3, PPM1F, PPP1CB, PPP1R3D, PPP1R42, PPP3R2, PRAMEF10, PRAMEF11, PRAMEF14, PRDX1, PRDX2, PRDX3, PRIMA1, PRLH, PROK2, PRR15L, PRR23D1, PRR5-ARHGAP8, PRSS27, PRXL2A, PSG5, PSMB2, PSMB5, PTGES, PTGR1, PTH2R, PTHLH, PTX4, PURA, PYCR3, PYDC2, PYY, QPCT, QRFP, RAB12, RAB27A, RAB2B, RAB32, RAB4A, RAB5C, RAB5IF, RAB7A, RABL2A, RAC3, RAD51, RAMP2, RAN, RARRES2, RASD2, RBBP9, RBM43, RBMX, RBP5, RDH11, REC114, REG1A, RFLNA, RFPL4AL1, RGPD8, RGS5, RGS7BP, RHBDD1, RHOH, RHOXF1, RLIM, RNASE4, RNF113B, RNF141, ROGDI, ROPN1, ROPN1L, RPH3AL, RPIA, RPL22, RPL7L1, RPS16, RPTN, RSBN1L, RTL10, RUMY3, S100A14, S100A2, S100A5, S100A9, S100G, SAC3D1, SCGB1A1, SCGB1D2, SCGB2A1, SCGB3A2, SCRN1, SDE2, SDHAF4, SELENOH, SENP8, SERF2, SERP1, SERPINA4, SERTM1, SF3B5, SFT2D1, SGMS1, SGTB, SH2D1A, SH2D4B, SH3BGRL, SIGLEC14, SIX4, SLC10A1, SLC22A8, SLC24A5, SLC25A19, SLC25A34, SLC25A52, SLC2A1, SLC2A3, SLC35G3, SLC49A4, SLC66A1, SLC6A4, SMCP, SMIM10, SMIM19, SMIM22, SMPDL3A, SMR3B, SNN, SNRNP25, SNRPD3, SNRPG, SOD1, SPAG7, SPANXA2, SPANXN1, SPANXN3, SPARC, SPATA31A5, SPATS1, SPCS2, SPINK4, SPRN, SPRR2A, SPRY2, SPRY3, SPTSSA, SRC, SSPN, SSTR2, SSTR4, STIMATE-MUSTN1, STMN3, STX1A, STX3, SULT1C3, SULT1E1, SUMO3, SUPT4H1, SVBP, SYNGR3, SZRD1, TAAR6, TAF9, TAF9B, TAS2R13, TAS2R39, TAS2R42, TAS2R8, TASL, TBCA, TBCB, TCEAL8, TCEANC2, TCP10L, TECTB, TERB2, TEX35, TEX46, TGIF2LY, THAP10, TICAM2, TIMCC, TIMM13, TIMM23B, TM4SF1, TM4SF18, TMBIM1, TMED2, TMED7, TMED9, TMEM101, TMEM106B, TMEM107, TMEM134, TMEM150B, TMEM154, TMEM167A, TMEM178B, TMEM184C, TMEM203, TMEM216, TMEM218, TMEM233, TMEM240, TMEM244, TMEM247, TMEM252, TMEM263, TMEM35A, TMEM47, TMEM65, TMEM74B, TMEM9, TMEM97, TMEM9B, TMIGD2, TNFAIP8, TNFRSF12A, TNFSF12-TNFSF13, TNFSF14, TOM1L1, TOMM20L, TOMM22, TPBG, TPD52L3, TPP1, TPSG1, TRAF1, TRAM1L1, TRAPPC3L, TRARG1, TREX1, TRIM39-RPP21, TRMT61A, TRUB1, TTC9B, TTLL2, TUBG1, TXN2, TXNDC9, UBE2A, UBE2B, UBE2S, UBXN2A, UGT1A3, UGT2A3, UGT2B7, UQCRC2, USP12, VDAC1, VGF, VGLL1, VIP, VMP1, VPS25, VPS26A, VSTM2B, VSTM2L, WFDC12, WFDC5, WNT2, WNT3A, WNT5B, WNT7A, XCR1, YBEY, YWHAG, ZBED8, ZBTB8B, ZCCHC12, ZDHHC22, ZNF331, ZNF367, ZNF428, ZNF511, ZNF554, ZNF689, ZNF705G, ZNHIT3, ZW10
Column: 41590_2026_2689_MOESM6_ESM.xlsx-Term_Signature-Supplementary_Table_3_The_Term_Autoantibody_Signature

Genes (442): ABCB11, ABCB9, ABCC10, ABL2, ABLIM2, ABR, ACSS1, ACVRL1, ADAM2, ADAM22, ADAMTS10, ADAMTS13, ADAMTSL2, ADD2, ADGRB2, ADGRF4, ADGRL2, AFAP1L2, AFDN, AGAP3, AHRR, AKAP4, ALOXE3, ALX3, ANK2, ANK3, ANKHD1, ANKRD63, APC, APCDD1, ARHGAP24, ARHGAP26, ARHGAP44, ARMC1, ASMT, ASPH, ATG7, ATP13A3, ATP2A1, ATP6V1B1, ATRN, AVEN, AVL9, AZIN2, BAZ1A, BCAS1, BICDL1, BICRA, BIRC6, BNC2, BRAT1, BRD10, BRD7, BTG4, BTN2A2, C10orf90, C2CD3, C9orf78, CA6, CACNA1C, CACNG3, CAMTA2, CARD6, CARMIL2, CBY2, CBY3, CCDC120, CCDC159, CCDC174, CCDC33, CCDC88C, CCL5, CD163L1, CD33, CDAN1, CDH23, CEP192, CES4A, CFAP44, CGNL1, CHD3, CHEK1, CLASRP, CLIP2, CLIP4, CNP, CNTRL, COA7, COL16A1, COL4A1, COL7A1, CPLANE1, CPNE5, CR1, CRYBG2, CSMD2, CTNND2, CTSK, CYP26C1, DCAF1, DCDC1, DCHS1, DDX19B, DDX39A, DENND1A, DENND1C, DENND2A, DLG4, DMAC1, DMD, DMP1, DOCK7, DSG4, DUOX1, EDC4, EDRF1, EHBP1, EHMT2, ENTREP1, EPG5, EPHB2, EPS8, EPS8L1, EQTN, ERMP1, EVL, F8, FAM156A, FAM161B, FBXL2, FMNL2, FOSL1, FRMD7, FUS, FZD5, GABBR2, GANC, GAS2L1, GFOD1, GOLGB1, GP6, GRIK1, GRK6, HAGHL, HAS1, HCFC1, HDAC5, HDAC7, HECTD1, HELQ, HHIP, HIGD1C, HLA-F, HOXB7, HSPA14, HSPB1, HUWE1, IGHMBP2, IL17RA, IL17REL, IL19, ILF3, INPP5A, IRF3, IRF5, ITGA6, ITGB3, ITIH2, ITIH5, JAG2, JPH1, KALRN, KATNIP, KCND2, KDM1B, KIF18B, KIF1A, KIF26A, KIF2A, KIFC3, KRT8, KRT82, L1CAM, LAMA3, LAMB2, LAMB4, LANCL2, LENG8, LIMCH1, LOC102723655, LOC102724250, LPIN1, LRIG2, LRP1B, LRP2, LRP4, LRRC25, LRRC27, LRRC43, LRRFIP1, MACROH2A2, MAGED1, MALRD1, MAP3K7, MAP4K3, MAP4K4, MAPK11, MARK3, MATCAP1, MBD1, MCUR1, MED13, MED8, MEN1, MEX3D, MGAT5B, MICALL1, MIER3, MINDY4, MIXL1, MLIP, MLLT10, MPIG6B, MPRIP, MRS2, MTERF4, MTHFSD, MUC16, MUCL3, MVK, MVP, MYBPC1, MYCBPAP, MYO3A, MYO7A, MZF1, NADSYN1, NBR1, NCAN, NCK2, NCOR2, NDFIP2, NEB, NEO1, NHSL2, NLGN4Y, NLRP12, NOTCH3, NPFF, NPTX1, NR2E3, NRROS, NUDT17, NUTM1, OGT, OR2AG2, OSER1, OXER1, PACSIN2, PACSIN3, PAX3, PBX3, PCDH15, PCDHB13, PCDHB15, PCDHGA8, PDE7A, PDLIM4, PDXDC1, PGCKA1, PHC2, PHC3, PHF14, PHLPP2, PKD1L2, PKHD1L1, PLXDC2, PNMA8A, POC5, PPFIA4, PPP1R21, PPP1R3A, PPP5C, PRLHR, PRR12, PRRC2C, PTCH2, PTGES2, PTGIR, PTOV1, PTPA, PTPRH, PXN, PYHIN1, RAB3IL1, RALGAPA1, RASA4, RBM26, RBM42, REM2, REPS1, REV1, RFX4, RFX6, RGN, RHBDL1, RIPK4, RIPOR1, RIPOR3, RNF111, ROBO2, RORC, RPS6KC1, RTL9, RTTN, RUSC1, RYBP, SAMSN1, SARDH, SATB2, SBNO1, SCML2, SCN2A, SEC31A, SEMA7A, SENP7, SERAC1, SETD5, SF3A3, SGIP1, SH3PXD2A, SH3TC1, SHANK3, SHROOM3, SLAIN1, SLC10A7, SLC12A2, SLC22A17, SLC22A25, SLC2A7, SLC35A1, SLC44A1, SLC49A4, SLCO6A1, SLIT1, SLMAP, SMC2, SMG1, SNX24, SOCS6, SORBS1, SPARCL1, SPATA31C1, SPATA6, SPEF2, SPEN, SPHKAP, SPTA1, SPTB, SPTBN4, SREBF1, ST18, ST3GAL3, STARD9, STK25, STON2, STPG1, SUPT20HL2, SUSD1, SVIL, SYNM, TAS2R38, TASOR2, TBATA, TBL3, TBX2, TEK, TEKT1, TENT4A, TEP1, TET1, TEX55, TFCP2L1, TMCO6, TMEM165, TMEM245, TMEM52, TNKS, TNRC6B, TNXB, TRIP12, TRMT44, TSKU, TTBK1, TTBK2, TTC7A, TTC8, TTN, TUBGCP6, TUT4, UBA5, UBTD2, USP20, USP9X, UTP25, VAPA, VIL1, VIPR2, VIRMA, VPS26C, VSIG8, VSIR, VSTM2A, VSTM2B, VWA8, WASHC5, WNK1, WWOX, XRRA1, ZFY, ZGPAT, ZMYM4, ZMYM6, ZNF106, ZNF142, ZNF143, ZNF16, ZNF177, ZNF195, ZNF250, ZNF300, ZNF33A, ZNF410, ZNF420, ZNF474, ZNF486, ZNF594, ZNF599, ZNF624, ZNF638, ZNF707, ZNG1B
Column: 41590_2026_2689_MOESM7_ESM.xlsx-Sheet1-Unnamed_1

Genes (337): ABCC2, ACP3, ACSM5, ACTA2, ACTB, ACTC1, ACTN1, ACTN4, ADAM12, ADGRD2, AFG2A, AHNAK, AHNAK2, AJM1, AKNAD1, AKT3, ALDH2, AMY1B, ANKRD18B, ANXA1, ANXA2, ANXA8, ARHGDIA, ASPM, ATP5F1B, ATP8A2, ATRX, AZGP1, BANF1, BCKDHA, BCL9, BLMH, BMP1, C18orf63, C1RL, C1S, C2, C22orf23, C3, C4B_2, C8G, C8orf34, CABP7, CACNG3, CAGE1, CALML3, CARD11, CAT, CBR1, CCDC124, CCDC60, CCDC73, CCDC85A, CCNB2, CDAN1, CDIN1, CDK11B, CEP192, CEP97, CFAP44, CFAP57, CFAP99, CHST10, CKAP4, CLASP1, CLCN5, COL14A1, COX7A2, CPA4, CPXM1, CRABP2, CRAMP1, CSN2, CST4, CST6, CTSB, CTSC, CTSD, CTTNBP2, CWC15, DACT1, DBT, DCD, DDN, DDX3Y, DGKK, DISP3, DNAJC24, DNMBP, DOC2A, DSC3, ECM1, EEA1, EEF1B2, EEF1G, EFCAB5, EFR3B, EIF3J, ELP1, ENO3, ERICH3, ERO1A, FABP5, FAM13A, FAM185A, FAM32A, FBLN1, FBXO28, FIGN, FILIP1, FNIP2, FUNDC2, GALNT4, GAPDH, GBE1, GBF1, GCN1, GNMT, GOLGA3, GOLT1A, GOT1, GSTT1, GTF2F2, GTF3C4, H2AX, H2BC13, HDGF, HEATR4, HEXA, HIF1AN, HMG20A, HNRNPA1, HNRNPA3, HNRNPCL1, HNRNPH3, HNRNPK, HNRNPM, HPX, HRG, HRH2, HS6ST2, HSP90AB1, HSPA1A, HTRA1, HYLS1, IL17RE, IL1RN, INPPL1, ITGA7, KCNJ13, KIAA0753, KIAA1328, KIF14, KIF25, KLK10, KLK7, KMT2C, KNG1, LARGE1, LARGE2, LCN2, LDHA, LGALS3BP, LGALSL, LMNA, LYZ, MAB21L4, MACROH2A2, MESP1, MFN2, MIPOL1, MOV10, MPV17L, MS4A1, MTMR4, MTRES1, MTUS1, MUC19, MUCL1, MYH13, MYH14, MYH3, MYL1, MYL12A, MYL6B, MYO1C, MYO7B, NBN, NCCRP1, NEXN, NLRP12, NOC3L, NOTCH4, NPC2, NPIPA2, NPM1, NR1H2, NR3C2, NRG2, NSD1, NSRP1, NSUN2, NT5C3A, NUCB1, OR2T3, ORC1, P4HTM, PCLO, PCNX2, PDIA3, PHETA2, PHF21A, PIP, PLGLB2, PLXNA1, PLXNB3, PNISR, PNP, POF1B, POLB, POTEI, PRDM12, PRDX1, PRKAR2A, PRKDC, PRPF19, PSMA1, PSMA5, PSMA8, PSMB3, PTPDC1, PURB, PUS7, RAB1B, RACK1, RAI14, RAN, RBAK, RBBP8, RBM25, RBM28, RBMS2, RBMX2, REEP2, RIPK3, RNH1, RO60, RPL18A, RPL19, RPL24, RPL30, RPL32, RPL4, RPL6, RPLP1, RPS2, S100A11, S100A2, S100A8, SAMD15, SARAF, SEPSECS, SERPINB12, SERPINB3, SERPINB4, SH3PXD2B, SIGLEC11, SLC14A2, SLC22A8, SLC25A4, SLC25A5, SLC30A8, SLC38A6, SLC4A1, SLCO2B1, SMC1B, SMIM21, SNRNP200, SPECC1, SPEF2, SPTBN2, SRCAP, SRSF3, STK25, STOX1, SUB1, TAOK2, TCERG1, TCHH, TEC, TENM4, TEX15, TF, TGM1, TGM2, THADA, TIGD1, TMEM134, TMX2, TNFRSF1A, TPM2, TPM4, TRIM29, TRPM2, TTC12, TTC6, TTLL4, TUBA1B, TUBA4A, TUBA8, TUBB8, TUBB8B, TXNRD1, TYMP, UBA52, UBC, VARS2, VCP, VDAC2, VPS35L, VTN, WASHC4, WDR1, XIRP1, XPO4, XRCC1, YBX1, ZC3H13, ZFC3H1, ZFP82, ZNF180, ZNF236, ZNF304, ZNF33B, ZNF804A, ZNFX1, ZP2
Column: 41590_2026_2689_MOESM8_ESM.xlsx-IP-MS_Preterm_Signature-Supplementary_Table_4_Preterm_autoantibody_signature_identified_by_IP-MS_in_Cohort_II

Genes (224): ABCC2, ACSM5, ACTA2, ACTN1, ACTN4, ADAM12, ADGRD2, AFG2A, AHNAK, AHNAK2, AKNAD1, AKT3, ALDH2, ANKRD18B, ARHGDIA, ASPM, ATP8A2, ATRX, AZGP1, BCL9, BMP1, C18orf63, C1RL, C2, C3, C8G, C8orf34, CAGE1, CALML3, CAT, CCDC73, CCDC85A, CDK11B, CEP192, CEP97, CFAP44, CFAP57, CHST10, CLASP1, CLCN5, COL14A1, CPA4, CSN2, CST6, CTSB, CTSD, CTTNBP2, DACT1, DBT, DDN, DDX3Y, DGKK, DNMBP, DOC2A, DSC3, ECM1, EEA1, EEF1B2, EEF1G, EFR3B, EIF3J, ENO3, ERICH3, FABP5, FAM13A, FAM185A, FAM32A, FBLN1, FIGN, FILIP1, FNIP2, GBE1, GBF1, GNMT, GOLGA3, GSTT1, GTF2F2, GTF3C4, HDGF, HEATR4, HMG20A, HNRNPA3, HNRNPCL1, HNRNPH3, HPX, HRG, HRH2, HS6ST2, HSP90AB1, HTRA1, HYLS1, IL17RE, IL1RN, INPPL1, ITGA7, KCNJ13, KIF14, KIF25, KLK10, KLK7, KMT2C, KNG1, LDHA, LGALS3BP, LMNA, MESP1, MFN2, MIPOL1, MOV10, MTMR4, MTUS1, MUC19, MYH13, MYH14, MYH3, MYL1, MYL6B, MYO1C, MYO7B, NBN, NCCRP1, NEXN, NLRP12, NOC3L, NOTCH4, NPM1, NR1H2, NR3C2, NRG2, NSD1, NSRP1, NSUN2, NT5C3A, NUCB1, ORC1, P4HTM, PCLO, PHF21A, PLXNA1, PLXNB3, PNISR, PNP, POF1B, POLB, POTEI, PRDM12, PRDX1, PRKAR2A, PRKDC, PRPF19, PSMA1, PSMA5, PSMA8, PTPDC1, PUS7, RAI14, RBAK, RBBP8, RBM25, RBM28, RBMS2, RIPK3, RPL24, RPL4, RPS2, S100A11, SARAF, SEPSECS, SERPINB3, SH3PXD2B, SIGLEC11, SLC14A2, SLC22A8, SLC25A4, SLC4A1, SLCO2B1, SMC1B, SNRNP200, SPECC1, SPEF2, SPTBN2, SRCAP, STK25, STOX1, TAOK2, TCERG1, TEC, TENM4, TEX15, TF, TGM1, TGM2, THADA, TIGD1, TMEM134, TPM2, TPM4, TRPM2, TTC12, TTC6, TTLL4, TUBB8, TXNRD1, TYMP, UBC, VARS2, VCP, VDAC2, VTN, WDR1, XIRP1, XPO4, XRCC1, YBX1, ZC3H13, ZFC3H1, ZFP82, ZNF180, ZNF236, ZNF304, ZNF33B, ZNF804A, ZNFX1, ZP2
Column: 41590_2026_2689_MOESM8_ESM.xlsx-PhIP-seq_and_IP-MS_hits-Supplementary_Table_5_PhIP-seq_hits_in_the_preterm_autoantibody_signature_of_IP-MS_identified_genes

Genes (47): AP5M1, B3GALT2, BEX5, CADM2, CERS3, CHRNE, CLN3, CLUL1, CNDP2, DCPH1, DNASE1L1, EIF2B4, EMP3, EPAS1, GAA, GABRA5, GGTLC1, ILF2, IZUMO4, KNOP1, LENG1, MPHOSPH10, MRAP2, NECAP1, NOSIP, NR2F2, OR10K1, PDHA2, PEG10, PPP1R14A, PTK6, RABAC1, RARA, REX1BD, RNASEH2C, RPL7A, SCAMP1, SPDYE2, SPSB1, SRSF10, TPH2, TSPO, UBE2G1, WFDC8, ZDHHC23, ZNF394, ZNF670
Column: 41590_2026_2689_MOESM12_ESM.xlsx-Fig3_a-gene

Genes (66): ACTA2, ACTN1, ATP5F1B, ATRX, BANF1, BCKDHA, C18orf63, C1RL, CABP7, CALML3, CDIN1, COX7A2, CPA4, CPXM1, CST6, DDN, DNMBP, EFCAB5, FILIP1, GBE1, GNMT, GOLT1A, GTF2F2, GTF3C4, HDGF, HMG20A, HNRNPA1, HNRNPCL1, HNRNPK, HPX, HRG, HS6ST2, INPPL1, KCNJ13, LDHA, MOV10, NCCRP1, NLRP12, NPC2, NSUN2, P4HTM, PCNX2, PHETA2, PLGLB2, PNP, PRDM12, PSMA5, PUS7, RAN, RBMS2, RPL18A, RPL32, RPLP1, SLC14A2, SLC25A4, SNRNP200, STK25, SUB1, TEX15, TMX2, TPM4, TTC12, TUBA8, VARS2, VCP, ZNF236
Column: 41590_2026_2689_MOESM13_ESM.xlsx-Fig4_c-gene

Genes (38): ALPG, ANGPT2, B2M, CCL28, CCL4L2, CGB2, CGB7, CSH2, CXCL14, F10, F2, GCM1, HLA-DQA2, HLA-DRB1, HLA-DRB3, HLA-G, HSD17B11, HSD17B8, HSD3B1, IL10RA, IL17B, IL18BP, IL1RN, IL24, IL2RB, IL31, INHBC, LGALS13, LGALS14, MICA, MICB, MMP11, MMP7, PGF, PSMB7, PSMB9, SERPINE1, TNFRSF13C
Column: 41590_2026_2689_MOESM15_ESM.xlsx-Fig6_a-gene

Genes (14): ACRV1, ARHGAP45, CGB7, DYNLT4, HLA-C, KDM5D, ODF2, SPAG17, SPAG9, TEX15, TG, TPO, TRIM21, UTY
Column: 41590_2026_2689_MOESM19_ESM.xlsx-ExtDataFig2-gene

Genes (46): APOC3, ARF6, ARL11, CDKN2D, CFAP126, CIAO3, CS, CYP24A1, DDB1, EYA3, GNAZ, ING4, JAM3, KANK3, MEDAG, MLX, MSX1, MTG2, NALF1, NFATC2, NUDCD3, NYAP1, ORC4, OTC, OVOL1, PABIR1, PABPN1, PEBP4, PI16, PKP1, POLR2M, POU5F2, PYURF, RADX, RGS8, SASH3, SETD7, SLC35F3, SLC39A1, SLX4IP, SPMIP3, STAP1, TAFA1, TCEA2, WDR89, ZNF436
Column: 41590_2026_2689_MOESM22_ESM.xlsx-Heatmap-Protein

Paper: PMC13710164
